Source: Rummagene, which extracts columns of genes from supplementary tables. Genes are given as human symbols even where the study used another organism, and not in the table's order.

Genes (933): HSD17B12, ALS2CL, PYROXD1, DISP2, CCND1, MTSS1, ITGBL1, CPA4, EEA1, NXT2, NFE2L3, CD70, LRIG3, PRKCA, RCN1, MT1X, NOL4L, MAGED1, NR2F2, MSRB3, RASA3, SULT1B1, TNFSF9, CFAP20DC, FAM43A, RIMKLB, ABI3, RAB3GAP1, NDRG4, BBS4, EGFL7, FOXO1, DIAPH2, TAPBPL, PLEKHG4, C11orf71, TSPAN15, PLEKHF1, KCTD15, NLRP3, TMEM200C, SEMA6B, TCEAL9, USP40, NME4, LPCAT4, BCAS3, NIT2, NLGN1, MORF4L2, PDE4B, C1GALT1C1, FAABTP, BBC3, SGCE, PRSS23, NUDT7, TNFAIP3, NRG1, ZFAND2A, TRNP1, ZFTA, PDGFRL, FHOD1, CKAP4, ARHGAP31, APLP1, DARS2, EPM2AIP1, UAP1, BAX, UACA, CLU, APLN, SERPINE1, IFI16, BCL6B, GNPDA2, FRMD6, TNFRSF10B, ATP5MC3, SORBS2, MCAM, SNAPC1, SEMA3F, LMO2, STC1, NEGR1, DZIP3, METTL27, MAGEA3, IGF2BP3, CHCHD7, CD93, NFKBIA, CYB5A, MAGEA1, YY2, PTGER4, NAV3, CASD1, GCKR, LIN28B, GLB1, ABTB2, SERPIND1, PEAR1, SCRN3, IGFBP6, RGS20, ABLIM1, SRGN, LRRC8C, C11orf91, TIGAR, PRKCE, NEMP2, HSPG2, PRKAG2, VGLL4, PLK3, KIAA1549L, PLEKHA6, PSPH, FANCF, TNNT1, SPG7, LIAS, ETNK1, CAVIN2, S100A10, PEG10, APBB2, UBE2E2, PALMD, NOVA2, ACOT2, KRT15, FASTK, RILP, ITPR1, CMAS, PKM, CD34, PGM2, TIAM1, ADTRP, BPGM, MAGEA12, ZSWIM6, CDH5, RHEB, C20orf96, IL18, MEST, PNP, URB1, CD109, ADAM15, PROS1, HPSE, PCDH10, ESF1, PREX1, DGLUCY, PLCB1, PGGHG, ALDH1A1, ST3GAL1, PDIA5, MGAT2, SMIM30, PTPRN2, TNFRSF10A, SASH1, DUSP12, SMURF2, LAMA5, DET1, MYO1D, CADPS2, S100A2, PRKAR2B, ENO3, ITGB3, SPATS2, NAP1L5, PLA2G4A, CMTM7, EEF1AKMT3, DENND3, SDHA, PCBD2, SMAD3, GSPT2, AMIGO2, RUNDC3B, REPIN1, XPC, TBX18, DIPK1B, LAMB3, NUBPL, TMSB15A, PLXND1, ZNF521, RSPRY1, TSPAN3, MCTP1, SLC22A5, BKGD, ARL4A, SLC25A13, NTM, FADS2, BORA, UPP1, TINAGL1, ABI2, FAM171A1, NAV2, AEN, OR51B4, GRIN2D, TMCO6, HHIP, PCDH1, PIR, FAM107B, FAM171B, CRIP1, SOX7, PTCHD4, ME3, PLCB4, EDN1, GRB10, FMN1, EPS8L2, LAMC1, FXYD5, RELL1, WDR5B, B4GALT6, HSPB1, MSRA, DRAM1, COPZ2, HIPK2, MTARC2, HTRA3, AP1G2, HSPBAP1, ELK3, HMGA2, CATSPER1, DGAT2, SYT1, WWTR1, CSTA, SLC35F2, PKIA, PON2, TPK1, EFNA5, RPS27L, SGMS2, PCOLCE2, GAB2, SCAMP5, ANKRD1, NOS3, EPDR1, ATP6V0E2, TFPI, CFAP68, RAB34, MSX1, RINL, SELL, NRCAM, NCKAP1L, ANKRD28, AGK, MT2A, FUCA2, CYP27C1, MGLL, MME, COL4A6, ASS1, UQCRFS1, CEND1, TNFRSF14, ERG, MANSC1, PDGFA, ACSL4, DDB2, STEAP3, PLAUR, RPH3AL, FERMT1, PIGM, STOM, CST3, GRB14, SPRY2, HMGN5, PLAC1, LMCD1, FAT4, KLF10, SIM1, BCKDHA, PPM1F, SESN2, PHKA1, TMEM231, DHFR2, KRTAP2-3, PRKCH, CEP170, MDFIC, NLRP1, KLHL42, TP53I3, CASP4, SIK1, LOX, TCEAL1, DNAJC22, RPL24, FRMD4B, TNRC18, TSPAN31, PIGG, ZNF518B, MYL6B, NRIP3, UGDH, THEM4, ESYT2, SLC41A2, PRPS1, CROT, IGF2BP1, CAPRIN2, MYCT1, SOX4, IL13RA1, GSE1, AKR1B1, LRIF1, TMED3, TRIAP1, PAPSS2, SNCA, SAMSN1, PIP4K2C, DYRK4, HSF1, SLC9D1, MAEA, SRGAP1, EPHA4, PRTFDC1, FJX1, PDCD6, CYFIP2, FBXO22, MPP4, PTX3, LMBR1, KLF7, SRPX, BCHE, TCN2, IGF1R, RBMS2, JAM3, TSPAN12, GDF15, LACTB2, PSMD10, DHRS9, FSTL1, MYC, OSBPL10, SCARF1, QSOX1, WSCD1, ABRAXAS1, ANKRD13B, F2R, TTC5, TGFBI, UGGT2, SESN1, PHLDA3, CDYL2, GET1, SHANK3, SEMA3A, TMEM216, RAP2B, ZNF766, CHD1L, PLAG1, SCN8A, ABCB1, ATP5ME, GLS, NOP58, LMNA, CPNE8, ASCC3, IRAK2, P2RY2, NFKBIZ, FBXO17, FSCN1, SYNJ2, ICA1, NOTCH1, BBS10, HSPA12B, SLX4IP, SLC39A8, FABP5, MEF2C, TFB2M, NOL3, HMG20A, SH3BP5, GIMAP2, KIF16B, SYTL3, SYNE3, BMAL2, FGF2, LXN, PFDN1, TLR3, SYNPO, LDHB, TGM2, ECSCR, KSR1, MLLT11, MDM2, ARHGAP4, SYNJ2BP, COG5, SLC6A15, UBP1, NICOL1, NIP7, FTL, CD82, MAGEB2, COL18A1, ALDH3A2, BCL2A1, WLS, CHIC1, S1PR1, CMBL, ABCC4, PHEX, HSD17B14, SINHCAF, ENG, ADA, CITED4, GLIPR1, ATP1B1, TASP1, SMAGP, MMP2, PUDP, CCDC80, ME1, HES7, APH1B, ATG4A, SLITRK1, STYK1, LAMA3, STEAP1, PHACTR2, SCRIB, FES, ETV4, FKBP1A, CD33, ADRB2, SLC26A2, EVI2A, LYAR, RIN2, ORAI2, GTF2E1, INPP1, ZEB2, GPHN, RECQL, CCDC71L, ATF5, UTRN, MMP16, GOLT1B, EPHB2, TMEM35A, HLA-DRB1, PEPD, RGS2, RAB39A, PRAME, SLFN5, RGS5, HYAL2, SHANK1, SPACDR, DUSP6, ACCS, NR3C2, SRXN1, CBX2, KCNQ5, XYLT1, ADGRL4, SNX5, BMPR2, IDUA, IL33R, TNFRSF11A, HACL1, CYP2R1, CMTM3, TRIM47, CRLS1, XYLB, PHF14, CCDC90B, PDGFB, ACVRL1, TSC22D3, LTBP4, BMP6, CCRL2, FAM167A, PEAK1, MTUS1, HCLS1, CAPN2, CXCL8, ICOSLG, OSGIN1, EBI3, CASP1, CC2D2A, TLCD1, KCNJ2, IL31RA, CCDC91, CHCHD10, GALNT7, OSBPL3, MARCHF4, MBNL1, SOCS3, KIF21A, ARHGDIB, POLR3G, MGST1, TBC1D4, RPS19, ESM1, TRAPPC9, NPAS2, ANPEP, ARMCX5, RASSF3, SNAI1, SAMD9L, FKBP7, TOX, LRRC8D, RTL8B, FGF5, ANGPTL4, PRKD1, TECPR1, LPXN, TRNT1, ALCAM, PLTP, PRMT2IP, GPRASP3, COL17A1, KIAA0586, GALNT6, COL5A2, TM7SF3, L3MBTL3, COL8A1, GALNT13, ZMAT3, CPPED1, ANXA5, SLC35E3, FIG4, HSPA4L, TXNRD2, PTPRH, CCNYL1, AHRR, PRXL2A, SERPINB2, PAWR, UCHL1, HAVCR1, MYLK, ITGB4, PROCR, APOBEC3B, TBC1D5, APOBEC3C, ARHGAP24, MAP3K7CL, GNGT2, LRRC49, CAV1, SLIT2, LAPTM5, NBEAL2, AGPAT5, ARPC1B, ADD2, VAMP5, DUS4L, FAM222A, ZNF438, TCAF1, MCM6, PLOD2, P3H2, LAMB1, RRM2B, SLC7A11, CUL4A, ASAP1, LAMA4, PCID2, BAG2, SLC38A6, UVSSA, TBC1D2B, CSAG1, H1-0, E2F8, TFEC, PECAM1, TIE1, CHST11, ABLIM3, ICAM2, PITX1, MGST2, PIK3CG, MYEOV, TRABD2A, DPP7, MAPKAPK3, YAF2, ABCG2, MDK, STOML1, TMEM39A, FNDC4, SKAP2, SDSL, TNS3, RPSA, SPTLC3, C8orf48, MMP1, RPP25, SYT9, RPGRIP1L, PRICKLE3, SFR1, COA1, CCNT2, LPCAT2, PTMA, SVIP, PAPPA, SLC9B2, CD47, TPM2, TRMT2B, STEAP1B, MEF2A, PTPRB, CELSR3, AADAC, RRS1, CD163L1, ETV1, CPNE7, RGS12, LRRC20, SLC35G2, ALX1, MANEA, MYOF, CACNG7, SCRN1, GSDME, TRIM22, ADARB1, SIRPB2, IFT56, PAK1, DOCK4, GIMAP1, TM4SF1, PGAP2, ZC3HAV1L, HBE1, TRAF3IP2, NT5E, TRMT10C, TPCN1, TMEM168, GPR161, NUDT11, SNRK, CD40, THBD, KLHL4, NFATC2, PDIA4, ABRACL, AOX1, ESAM, GGT5, CARD16, MGARP, PLXNA2, CRYBB1, DNAJC10, CCNE1, HHEX, PMP22, C14orf93, CD59, RNASE1, ARHGAP23, CST2, EDA2R, LRRC71, THNSL1, ZC3H15, FBN2, ALG8, SDCBP, TUBB3, EFHC1, ZNF175, EZH2, TLE3, NMI, BCAT1, CD68, CCDC68, SNX19, GLUD1, SH2D1B, TMPRSS15, EDEM2, NQO1, NOM1, CPED1, C2CD5, C1orf56, CHPF2, CTSC, ITPR2, ANKRD11, PLEC, MERTK, TNS1, ZNF215, CCDC88C, BABAM2, KHDRBS3, MRPL15, ALKBH8, PLS3, KRT8, GASK1B, ZNF804A, GIMAP4, COPS6, OAF, SH3RF3, QTMAN, CMIP, TAOK3, SDCCAG8, NUDT19, TSPAN1, MT1E, CARD8, MMRN2, CD74, TACC3, ZMYND8, MSANTD4, CFAP418, IKBIP, INHBA, PTPRG, CMTM6, ACAA2, NME7, LRATD1, CABLES1, BZW2, CCN2, RHOJ, GOT2, CD53, VEPH1, OCIAD2, RARG, TNFRSF10D, COL27A1, FDXR, LRRCC1, ID1, ABCC1, GNG11, TRIM6, BCAR1, LTBP2, CGNL1, SPOCK1, KCNN2, EVI2B, ULBP3, TMEM164, SRC, NTPCR, SAMD9, KCTD12, SNCG, TEK, CHD9, POGLUT3, NR2F1, LPIN1, TRIM5, SHROOM3, EFEMP1, TMEM54, NAGLU, TM4SF18, C1orf115, FERMT3, FAM133A, PTK2, TSKU, CST1, FGFRL1, HMGN3, LCE2A, STAB1, MECOM, MGAT4A, BTG2, MCC, DLX1, ELAVL2, PNMA2, ITGA4, TTLL5, IGFBP7, ZCCHC3, PKIG, ARHGAP39, HECW2, GJA1, DPYSL2, MLKL, HLA-DRA, ECE1, ZCCHC2, RPL9, RTN4RL2, SLC45A3, PPFIBP1, NUDT8, TIPE3, SLC7A2, WDFY3, QTRT2, APAF1, LMO7, PAAF1, PCF11, DPY19L1, GSDMC, ASB9, RGS4, NXPE3, CASP8, C6orf120, DOCK10, NRP2, BEX3, SPR, LARS2, MLH3, ARHGAP18, TIGD2, SWAP70, PRKACB, SH3BGRL, L3HYPDH
Column: pbio.3000557.s016.xlsx-Fig_3B_VENN_genes-Unnamed_2
Caption: *P < 0.05, **P < 0.01, ***P < 0.001, ****P < 0.0001. See also **S3 Fig**  Data underlying Fig 3B, 3C, 3D, 3E, 3G and S4A, S4B, S4C, S4F Fig.(XLSX)  Click here for additional data file

Genes (984): SH3GLB2, KCTD11, TEAD3, SPHK1, PTGFRN, TMEM222, HDHD3, ELP1, L3MBTL2, VPS39, KIF1B, CTSL, PCYT2, MBOAT2, TUBB2A, TBC1D10A, EFEMP2, PDCD4, SCARF2, ACADS, CENPQ, WDR76, HAT1, ANO8, AMOT, IER3, HOXB9, FAM171A2, ZBTB9, SIM2, YIPF3, DBNDD1, TNK2, BBLN, BRPF3, HMGCS1, ARID5A, MAPK9, ITPKB, SAT2, CORO1A, DYRK1B, SNX30, MATN3, PERP, PRSS3, RNASEH2B, LOXL1, NIPAL3, GK5, PIK3CD, BAHCC1, FZD1, RAB36, RSRP1, DHX58, SLC7A5, GPR4, PPP1R2, CRYL1, IL32, MICB, CARMIL1, APBB1IP, FOXO4, ZBTB4, PRRC2A, HOXC9, HOXB4, GYPC, ATP13A3, PPP6R2, B3GLCT, SOX17, HLA-F, MAP1LC3A, AARS2, COL4A2, MALT1, GLDC, ZBTB22, ZNF653, PANK3, LDLRAP1, EXOSC3, TBX3, TFPI2, SLC25A1, FNBP1, FDFT1, WRNIP1, GCAT, DUSP16, GPC1, CTDSPL2, TUBGCP4, NAA35, ABHD17A, MELK, KLHL22, GABBR1, TUBA4A, FN3K, GATA2, PALLD, SSX2IP, UBR2, FAM20C, MTSS2, ZNF76, HAUS2, PHF1, B4GALT4, MMP24OS, SH3BP1, HACD1, HAND2, CSNK2B, SIDT2, SLC2A6, MRI1, DNAJC15, ACSF2, TRIM58, DVL3, DHFR, DDX39B, PRKACA, SMAD1, CDAN1, NRM, H2AC6, SLC6A8, DDAH2, PTK7, TEAD1, FRMD5, NDST2, RPS6KA2, SNX18, LRRC57, MRPS10, CHMP5, LHPP, ROGDI, JUND, IGFLR1, AK4, KIF13A, STAMBP, LIMCH1, COL6A2, CUTA, NEDD9, PCDHGC3, RIGI, PFDN6, CALHM2, AFG2B, PI4K2A, ATG4D, BNC1, SOCS6, TRPV2, ENHO, MATN2, CHRNB1, SPIN1, PSMG4, BLVRA, VSIR, ZNF217, ASMTL, TP53I11, ZNF655, HOOK3, MICA, HOXB3, PAK3, DNER, TP53, SLC25A30, AKIP1, DAXX, IFI27L1, TANC2, IFITM1, DNM1, TENT5B, CPT2, HOXD9, HLA-A, KLHDC8B, MMP15, PHGDH, NF2, SESTD1, R3HDM4, LSM2, LIF, PXMP4, ASIC1, ZKSCAN8, SELENOM, IFIT5, CHFR, ATAT1, TEDC2, ZNF184, ABHD6, RBPMS2, AP4E1, MPHOSPH8, GNB5, ATOSA, SGPL1, RAB40B, GPANK1, FOXJ2, GOLGA7, SNX25, ABCD3, CD24, MAP3K1, TAPBP, PLEKHO1, PKP4, MYBL2, IRS1, COL12A1, LYN, MAML1, MAPK3, H2BC5, LZTS3, ID2, THEMIS2, ITM2C, PDLIM1, PAGE5, WNT5B, ELL2, RNF157, DOLPP1, GTF2F2, BAK1, MSMO1, TNC, ZNF318, FGD1, ULK2, OPHN1, LDLR, DHX16, OCEL1, ZDHHC12, PELI3, ZNF354A, VEGFA, ZFAND2B, ARMCX1, TMEM80, SLCO3A1, PXMP2, MCUR1, ATPAF1, SMIM19, ABCC10, SMARCA2, SFRP1, SGF29, DNASE2, NRARP, UBAP1, SLC31A2, FNDC10, CCND3, FAM8A1, BEND7, TMEM9, PGPEP1, TPST2, PDPN, FHL1, OCLN, FRMD3, BID, MPDZ, CHST3, DSP, STAP2, XKR8, MAGEE1, NSD1, FUCA1, SERF2, PER1, PPP2R3A, USE1, HERC5, USP54, CADM4, HAGH, SYNGAP1, PYGL, ZCCHC24, LMBRD2, TMEM154, PPT2, ZNF346, GNB4, LRATD2, GAS6, BAMBI, FANCE, NECAB3, XPO5, APTX, DCTN3, SPC24, SELENOO, ABTB1, ADCY9, SAMHD1, ZBTB12, NME3, ABCD1, FAM219A, MICAL3, DCAF12, PLIN2, MAP3K2, EIF4EBP2, CXCR4, TTC38, ILRUN, SYDE1, ZNF32, C6orf136, HDAC10, RAB26, SLC2A1, ZNF700, CPT1C, BMPR1A, FOXG1, ADIRF, CDC37L1, MTAP, PHF2, TESK1, KIRREL3, EIF5A2, ZNF91, AK5, RGP1, GPRC5B, CCDC69, MEGF6, SNAP29, SMOC1, TTC32, GLE1, DCDC2, NFKB2, HOXB2, ZNF532, TTBK2, LIFR, ADAMTSL1, SH2D5, C9orf40, CXADR, OBSL1, ESCO2, FAM174A, KCNK6, RRP36, BICC1, BAG1, VARS2, F3, PLEK2, HAUS7, MACF1, KLF4, TMEM171, PTPN18, SORT1, MTFP1, RPP25L, ADAMTS12, C21orf91, CAP2, ZSCAN9, PCK2, ADORA2B, TOX2, GREM1, LIPA, CLGN, GLUL, GLRB, PPP2R5A, HOXC6, NKX3-1, CHPF, MFAP1, ALKBH5, ATP2B1, TUBB, MXRA7, UCK1, ARID5B, HELZ2, PPP1R11, MRC2, APEH, SLC2A8, TDP2, MLPH, HSD3B7, DSG2, RNASEH2A, ISG15, INPP5J, TWIST1, TJP2, CTSH, APBB1, BEX1, NDC80, SCARA3, OTUD1, AUNIP, MPP2, CEMIP2, LAPTM4B, CDIP1, ARVCF, ZHX3, UBL3, OSBP2, ERAP2, FOXN3, NR2C2AP, TMEM132A, SGTB, C6orf62, ANKRA2, TRIM2, SMU1, HMGN4, UBXN7, IGFBP4, SEMA7A, HOXC8, ZNF430, CCDC134, ADGRE5, TMOD3, FAM169A, GMPR, ELOVL6, MYH9, MTCL2, MARK4, TM7SF2, MOK, BCL2L11, HOXB6, OSMR, MPV17L2, JMY, ZNF622, ADGRG6, FARP1, PNRC1, PID1, TWIST2, RAB11FIP1, PHF10, ITGB8, ISCA1, RUBCN, TLN2, LIMS2, SLC35F3, MRPS18A, TCF19, MYBL1, DHX32, GRK6, FBXW4, SLC25A29, NID2, EFNB1, DCAF10, FOXD1, FUZ, OTULIN, ZBTB35, ZNF724, TNFAIP2, SLC38A9, PINK1, ZBTB43, CRAT, PIM1, PIK3CA, GNA11, MAPK14, STARD10, RPS4Y1, SREBF2, GREB1L, ZDHHC18, IL24, ABHD8, ZNF510, NR2F6, ERBIN, GPALPP1, HTRA1, BAG6, BAIAP2, MMP14, FAM120C, MIER3, SOWAHC, MAD2L1BP, STOML2, LITAF, RASAL3, SDF2L1, MCU, SDC2, LGALS3BP, QPCTL, GALT, STXBP1, CENPH, ABHD3, ZNF426, GOLM2, MEA1, PDLIM4, ARSA, C22orf39, APOL1, PIM2, LRRC8E, POMK, B3GNT5, ATP11B, RMI1, CKB, INAFM1, OXCT1, SMIM29, MFN1, NOL7, VAMP1, DNPH1, NFKBIE, XXYLT1, PPP2R5B, PRDX2, PRKCD, ATP6V1E1, FBXL16, ZNF624, LHFPL2, SMCHD1, C6orf132, ETS2, PLXNA3, HES4, PABPC1L, TPBG, TDRD7, WNT7A, SMAP2, NINJ1, MAP6D1, NUP155, GNE, IGSF3, EFNA1, MPND, PARP16, GRAMD1B, UBR1, SLC25A4, RFXAP, RANBP9, SFMBT1, C1QL1, GCNT1, S100A4, RBPMS, PEX39, PARP8, SRF, CNN2, ABCC5, FBN1, EPB41L3, DDX3Y, CDKN2B, PLEKHA2, PLPPR2, IFIT1, PTGR1, HLA-C, TAF5, TRIM39, PARD6G, ARL4D, MRPL2, PPP1R3B, CENPV, FRAT2, SPG11, TIPARP, STXBP2, WNT7B, AGGF1, RELB, CUL7, AGTPBP1, ARHGEF4, CYBRD1, GKAP1, GSTT1, MB21D2, TOPORS, DHTKD1, MESP1, PJA1, STK38, KCTD17, OPTN, EVI5L, HSBP1L1, NEXN, ZNF827, ARHGEF18, METRNL, CD274, WDSUB1, KIF7, SOX9, SLC39A6, ZNF675, ZNF544, PRR3, PIANP, ZBTB5, GABPB2, ZER1, TFDP2, FOXP4, IL1B, CTDSPL, NID1, TAF8, TMEM62, DKK3, AP2M1, UBAP2, RING1, SERPINE2, ELK1, KCNK2, SERINC5, CUL9, DDR1, IFIT3, C3orf18, CDH4, GTPBP1, SPRED2, PPP2R5D, TAP1, TMEM87A, FAT1, VAMP2, B2M, MIB2, GBA2, CDC14B, OASL, ASAH1, C5orf22, ECHDC2, MOB3C, AVPI1, MRPL14, UAP1L1, FAM76A, TSPAN33, ABCF1, PSG4, RNF182, BTN2A2, NGF, SYCE2, IL11, SLC26A11, AHDC1, GRAMD2B, IFIT2, RFC3, TFAP2A, SLC25A10, ZNF414, FXR2, MPP1, SNTA1, ZNF514, CCDC22, HGSNAT, HMOX1, FILIP1L, NOG, VPS52, MFGE8, WDR24, MAPK12, MDC1, TRIM59, EMILIN2, PROSER2, FBXW9, NEU1, RIPK1, HRCT1, CPLANE1, HLA-B, CCDC28B, WWC1, CNIH2, C1orf21, DEPDC7, SLC35D1, TUFT1, LAYN, DSEL, GNL1, ABCA3, SMARCA4, TJAP1, HEXD, CHRDL1, KIFC1, LRP1, MAN1A1, SEMA5A, CNNM4, ATP5IF1, RAD1, ZNF580, SIGMAR1, TMEM8B, CLIC1, CREG1, TMEM63B, MARCHF1, NLGN2, AP1S2, KDM1B, TRIM26, GMNN, HFE, PPARD, IFI27, MYORG, SLC25A20, PRSS12, A4GALT, SPNS2, LIMA1, PDK2, DENND2A, MFAP2, ARHGEF19, DHRS1, DNAJB5, CTSF, GTPBP2, PRMT6, SERGEF, MFSD6, WTIP, ZNF106, GOLPH3, GABRA3, PRAF2, GMDS, NFIC, DENND4C, RAD54L, DGCR6L, TMEM14C, MYO18A, SYT14, PHF7, H2BC12, TUT7, SLC35B2, NMNAT1, MAST3, TIRAP, ASB13, CDH13, SUSD5, TYSND1, MTMR3, TSPYL2, ANXA6, SLC37A4, PIGX, DUSP22, ELOF1, NRN1, TULP3, CMC4, SNAI2, FAM50B, SQSTM1, TDRKH, UBQLN1, PRICKLE1, TES, SLC25A42, C6orf47, SLC30A4, BLTP3A, MAGEA6, EEIG1, IL1RAP, DSCC1, NAT1, POMT1, PALM, TMEM255B, BDH1, ANXA3, GABRQ, CDC5L, SLC1A4, RNF8, PPIP5K1, B4GALT1, CTPS2, TLE4, SECISBP2L, TNFRSF21, TTC31, RHOD, LAGE3, CLDN11, NRSN2, FSTL3, TMEM63A, MPP7, GJC1, ETNK2, RIMOC1, FZD2, PPP1R13B, CTNNAL1, DHRS11, FKTN, SLC15A3, JMJD8, HOXC4, CILK1, PSIP1, TMOD2, ARL15, IL15RA, CDKN2A, FLYWCH2, NFKBIL1, AGPAT1, PMM1, TPD52, KIF24, LURAP1L, EMB, HLCS, CEP78, BTN2A1, CCHCR1, BRD9, ZFYVE19, DNAJC6, SLF2, GPAT4, POLR1E, ENO2, TRIM7, CDYL, DHCR24, ROBO1, CDCP1, ACSS3, TOM1, HMGCR, C6orf89, WDR70, NDUFB6, RTF1, PXDN, DLG5, TXNDC16, PAX9, REEP2, SPARC, PIK3R2, CNPY3, COLGALT1, MMUT, ANKRD13A, TERT, TAGLN, JARID2, SAMD5, ELOVL2, HINT2, KLC4, LIN7B, FBLN2, SLC35B3, SETD6, SERPINB7, MASTL, LPCAT1, CARD10, SGSM3, PCYOX1L, NIPSNAP3A, SPINK6, TMEM9B, MYL9, PHLPP1, WNK4, PIERCE1, SLC44A2, GRHPR, KGD4, WDR46, ZNF771, TLX3, IFNGR1, TP53BP1, NHSL3, LEMD2, PPP1R18, TPRN, PTPN13, DEK, NEDD4L, RPS6KA1, KLHDC3, IGSF8, CC2D1A, TAF11, ZSCAN29, TPMT, KLC2, ZNF395, PLEKHG3, EHMT2, SLC16A2, RB1, POLB, SNRPC, ACAT2, TRHDE, KIF3C, NFX1
Column: pbio.3000557.s016.xlsx-Fig_3B_VENN_genes-Unnamed_4
Caption: *P < 0.05, **P < 0.01, ***P < 0.001, ****P < 0.0001. See also **S3 Fig**  Data underlying Fig 3B, 3C, 3D, 3E, 3G and S4A, S4B, S4C, S4F Fig.(XLSX)  Click here for additional data file

Genes (934): UPF3B, RPS27L, EZH2, SULT1B1, FUCA2, CNTRL, RASSF3, FBXO17, HLA-DRA, FADD, BORA, CCND1, FDXR, EDN1, CITED2, TEP1, HES7, STYK1, DARS1, RINL, METTL27, MGAT4A, PLCB4, PPP1R3C, BEX3, TPP1, TBC1D2B, FRMD4B, S100A3, GRAMD4, NAGLU, SOCS3, FKBP1A, UBXN4, ZMAT3, SLC7A11, VRK2, GLCE, FGF5, C20orf96, ALS2CL, RGS5, BCHE, FMN1, RPL9, RPS19, HAVCR1, RBMS3, SPATS2, LRIF1, MDK, NRP2, DICER1, C5orf24, EBI3, TLE3, TNFRSF10A, ZC3H15, PLAC1, DHFR2, AEN, CRIP1, TRNP1, CD34, TSPAN15, NOTCH1, SDCBP, ECE1, REPIN1, KIF20A, CAVIN2, NQO1, TCEAL4, ETV4, PDIA5, HYAL3, ARL4A, SCRN3, DOCK4, FES, PLOD2, VEPH1, STMN3, SHANK3, CPA4, GASK1B, DNAJC22, CTSC, CGNL1, SLX9, MN1, GNGT2, CAPN2, CC2D2A, QTMAN, SLIT2, XYLT1, SAMD9, GRK5, PHLDA3, RCAN1, TOX, GRB14, ARHGAP4, PREX1, HPSE, MAGEB2, RAB30, SCRN1, TOP2A, SNAI1, ANKRD33B, CD40, C11orf91, ARHGAP24, MGST2, ASAP2, ACSL5, CSTA, AOX1, DHRS9, HACL1, RAB39A, NFATC2, ZC3HAV1L, PCDH1, FAM217B, MDM2, LGALS8, JUP, TMEM200C, BMAL2, NT5E, CYB5A, SRSF8, C1GALT1C1, GJA1, STAB1, CFAP20DC, LRIG3, MAP3K7CL, STARD8, ADARB1, ESYT2, RBMS2, PSMD10, ENO3, COPZ2, PPM1D, PTPRG, CHST7, CD163L1, WDFY3, TRMT2B, MAPKAPK3, NRCAM, SEMA3F, CYP27C1, ARAP3, PGAP2, MECOM, THBS1, SWAP70, ZCCHC3, STOM, TSPAN1, TRIAP1, ATP5MC3, KRT80, ZNF175, CD53, GGT5, FAM111A, ANGPTL4, TDP1, GET1, PIP4K2C, EFEMP1, BKGD, SH3RF3, GIT1, ABCC4, CCDC85C, RTL8B, SCML2, TCAF1, PALMD, ACP1, ICAM2, HOXC9, RAB3GAP1, HECW2, EPM2AIP1, DYNLT3, SRXN1, IGF2BP3, CEND1, CARD8, ANXA5, CUL4A, IL33R, SIRPB2, TINAGL1, FKBP9, PRRG1, MLH3, SPRY4, SRC, SYNPO, GAA, PDGFRL, PARP6, DPYSL2, TFB2M, FSCN1, HSD17B12, ITGB4, NR2F1, RRS1, AKR1B1, NRIP3, ARMCX5, LAPTM5, FKBP7, ATP6V0E2, SMAGP, ABLIM3, NFE2L3, S100A2, TBC1D5, JAM3, SLITRK1, FAM107B, STEAP1, NSMCE3, SYNJ2, BPGM, PRAME, MGARP, ARHGAP18, ANTXR1, RPP25, GLI3, KLF13, NOL3, NOM1, SAMD9L, TFPI, ENG, PUDP, TRABD2A, SYNJ2BP, PLK3, PEPD, PLTP, CCDC80, INHBA, CCNT2, GLB1, NLRP1, PRXL2A, SIM1, CD109, CEP112, UGDH, LAMA5, OSBPL10, DISP2, SHANK1, FOXO1, F8A1, FAT4, PCOLCE2, ULBP3, E2F8, CKAP4, CMTM7, THBD, PTGER4, INPP4B, WLS, HCLS1, MCAM, PAPSS2, MLKL, BCL2A1, LAMA3, HSPA4L, MAMDC4, SNCG, TMCO4, NOVA2, SPACDR, SCN8A, BAG2, GSDME, CD9, TM4SF18, PLS3, PLSCR4, KCTD12, SEMA3A, ITPR2, HMGA2, IKBIP, IGFBP6, NOP58, CHURC1, TIGAR, ACOT2, RGS2, NME7, SLC35E3, SNRK, HYAL2, CHST11, PHF14, PRTFDC1, FBN2, BMP6, FZD4, SPTLC3, SYTL3, ABCC1, ARHGAP23, GALNT1, PKP3, ZNF518B, TTLL5, KRT15, NUDT8, CMTM6, TRAF3IP2, PDGFA, GIMAP1, ARHGDIB, MPP4, ITSN1, RILP, PRSS23, LAMC2, SURF1, CASP1, MGAT2, RELL1, DGLUCY, PARVA, MTSS1, CTBS, PODXL, ITGA3, CRIM1, E2F6, C1orf198, LAMB3, FOXN2, CASP4, PCF11, CPNE7, PSPH, MAGEA3, NDRG4, NUB1, CDH5, TCEAL1, LIN28B, HOXC6, CASP8, SYT1, RIN2, TLR4, ZNF185, CATSPER1, SYNM, EHD1, THEM4, UACA, PRKCA, ZNF215, RIN1, APH1B, PMP22, JUN, SLC38A6, SLC12A6, SH3BP5, SFR1, FKBP14, ACER3, UCHL1, CEP128, CPNE8, PYROXD1, LMBR1, SLFN5, DENND3, YY2, EPHB2, COL8A1, PIR, RNASE1, TMEM164, ADD2, GRIN2D, IDUA, GSTK1, KLHL42, CST2, ETNK1, SLC12A7, HHEX, MPHOSPH6, HSPG2, CARD6, COL27A1, BBS10, ZNF488, CSAG1, TIE1, SRGAP1, IGFBP7, GAB2, TBX18, IL31RA, GDF15, GXYLT1, AADAC, MEST, CST1, RECQL, AMIGO2, BLVRB, SYNE3, TRIM6, MARCHF4, GLS, ABTB2, TNFSF9, STK38L, VAMP5, F2R, CCDC71L, TNS1, CPPED1, APAF1, MEF2A, TSPAN9, PLEKHG4, FSTL1, CABLES1, SCARF1, NLRP3, TRAPPC9, DUS4L, NCKAP1L, ZFHX3, LAMC1, GOLT1B, ASCC3, MEF2C, TSC22D3, BAX, PRMT3, DYRK4, BACH1, TPK1, IGFBP4, PRAG1, SASH1, MME, RTN4IP1, CCRL2, RARG, IER5, CD93, FGF1, RGS4, RSPRY1, UQCRFS1, OAF, IGF2BP1, DARS2, MLLT11, RPS6KA3, SLCO1B3, SOX7, GAS2L3, LPCAT2, SHROOM3, SLC35F2, SNX19, FERMT3, PTPRH, SLC26A2, LRRC49, VGLL4, RNF135, FBXO22, XPC, KSR1, TAOK3, PAK1, NECTIN1, PRKAG2, ZDHHC13, IFI16, TNFRSF14, FAM43A, FHOD1, SINHCAF, PHEX, BST1, TM7SF3, PLXNA2, COL4A6, ASAP1, ARHGAP31, NMI, EFHC1, FAABTP, CMTM3, BCL6B, IL18, CAPRIN2, FGD4, TMX4, TCN2, PPFIBP1, TECPR1, TPM2, KCNJ2, LTBP4, MAGEA1, SAMSN1, LMO7, ITGB5, ACVRL1, ADA, FRMD6, SLX4IP, MAGEA12, TMEM216, SLC9A1, ICA1, ITPK1, GALNT13, FTL, PTCHD4, SERPINB1, EDA2R, DPP7, ABCG2, CRBN, EPS8L2, SELL, GALNT2, HIPK2, SAPCD2, RRM2B, NEK9, CBX2, COL5A2, ADRB2, MTARC2, RTN4RL2, NBDY, ERG, TMEM35A, ZNF438, GSE1, TM4SF1, ZSWIM6, SEMA6B, RAB4A, BBC3, SVIP, TIAM1, CD33, MMRN2, PKIG, MYEOV, MORF4L2, ACCS, ASS1, EFCAB11, RAB34, ITGA6, LACTB2, PRKX, GIMAP2, MAEA, GCKR, GALNT6, PTX3, MTHFD1L, KLHL29, NR2F2, LRATD1, ANGEL1, SOX13, GPHN, PRKCH, FAM222A, BTBD10, CCNE1, ORAI2, PPM1F, GNG11, PEAK1, CUL4B, ZFP36L1, ADGRL4, TGM2, LPXN, SORBS2, ARL6IP1, LPCAT4, SSH2, COL17A1, TFEC, MTUS1, HMG20A, IGF1R, ANKRD28, ICOSLG, INPP1, GSPT2, R3HDM1, HMGN3, AHNAK, ZFAND2A, DIS3L, ASB9, EGFL7, DPY19L1, GIMAP4, ENDOD1, USP40, ANPEP, COL6A1, MMP1, LCE2A, CITED4, LRRC71, MANEA, PROCR, PROS1, KCNN2, TNS3, PKIA, ADAM15, ST3GAL1, PLEKHA6, SLC12A2, FNDC4, SLC6A6, PLAGL1, OSGIN1, PPCS, ALKBH8, CHIC1, ZEB2, BCAS3, ALDH3A2, SPR, LRRC20, ACAA2, CD59, BMPR2, CMBL, CLMB, C11orf71, MYCT1, C8orf48, TP53I3, TXNRD2, DOCK6, ESAM, LAMB1, PTPRN2, STING1, ITGB3, PTPN14, TRNT1, SESN1, PLEKHF1, AP1G2, NUDT11, NEGR1, OSBPL3, PLCB1, KIAA0586, SPOCK1, FXYD5, LXN, LAMA4, ME1, CD70, CLU, LATS2, PM20D2, EPHA4, SRPX, WWTR1, VAT1L, PRPS1, CCDC88C, COA1, EMP2, RRM2, IL13RA1, RHOJ, OCIAD2, CYFIP2, CPED1, ANXA4, PTTG1IP, ME3, PCBD2, LMCD1, ADTRP, ARPC1B, PGF, LMNA, SERPIND1, APLN, SKAP2, EVI2A, FERMT1, NAP1L5, MMP2, HSPA12B, PRKACB, CD74, MERTK, SNAPC1, SH2D1B, CFAP418, KIAA1549L, CSRNP1, SDSL, ROBO4, NEMP2, PLEC, ADM, SH3KBP1, DLX1, TJP1, YAF2, LMO2, FAM110A, CST3, SGMS2, ABLIM1, UPP1, OXSM, TMEM43, TRIM68, HTRA3, KLHL4, C1orf115, ZFP36L2, PHKA1, FAM133A, HHIP, KLF2, NRG1, PNMA2, LYL1, HRH1, PDGFB, P2RY2, GPRASP3, BCKDHA, TMEM54, LRRC8D, LTB4R, HTATIP2, CDYL2, CACNG7, INTS2, COL4A5, DAP, HLA-DRB1, UTRN, HSPB1, ESM1, TSPYL4, TRIM22, EMC10, BTD, CAV1, PRICKLE3, PNP, HBE1, PCDH10, ITGBL1, ALG8, PLAUR, ITGA4, PECAM1, TRIML2, PIK3CG, NOL4L, C2CD5, CCDC68, FADS2, RCN1, RUNDC3B, MSX1, PEAR1, URB1, L3MBTL3, POGLUT3, ARL6IP5, SNX29, MSRB3, RESF1, TBC1D4, P3H2, CROT, SYT9, MYO1D, NOS3, NAV3, ECSCR, TBC1D8, APLP1, DDB2, RAP2B, SLC22A5, CHD9, SCAMP5, ZXDB, ANKRD1, EVI2B, KCTD15, OR51B4, PHACTR2, SPRY2, CFAP68, PGM2, APP, POLR3G, MSANTD4, DNAJC10, DDX52, COQ8B, PDE2A, RP2, DTX3, SERPINB2, ATG4A, S1PR1, NXT2, KRT8, ACSL4, DGKA, EFHD2, GFPT2, QSOX1, HOXD8, ABI3, WSCD1, TCEAL9, PAPPA, CHCHD10, CASD1, ZNF521, ETV1, NUBPL, SERPINE1, SLC9D1, ALCAM, NBEAL2, GPD1L, EXT2, NLGN1, SLC39A8, PTPRB, CRYBB1, HSD17B14, DPP4, TRIM5, ZMYND8, S100A10, TGDS, L3HYPDH, DUSP6, PCID2, EEA1, GNL3L, ATP1B1, C1orf56, HEATR1, MBNL1, MCM6, BCAR1, CYP2R1, BTG2, LYRM7, CARD16, APOBEC3C, PDE4B, RPH3AL, CLIC3, NUDT19, H1-0, HOXC8, TGFBI, SDCCAG8, HOXC4, TIMP3, TIMP1, TSPAN12, TEK, UVSSA, ITPR1, RRAGB, LPIN1, GSDMC, DGAT2, CMIP, CELSR3, FANCF, THUMPD2, LTN1, SIAE, PRKCE, FASTK, EPDR1, TBC1D2, TNFRSF10D, HYLS1
Column: pbio.3000557.s016.xlsx-Fig_3B_VENN_genes-Unnamed_6
Caption: *P < 0.05, **P < 0.01, ***P < 0.001, ****P < 0.0001. See also **S3 Fig**  Data underlying Fig 3B, 3C, 3D, 3E, 3G and S4A, S4B, S4C, S4F Fig.(XLSX)  Click here for additional data file

Paper: PMC6927666 (part 1 of 3)
